Source: Rummagene, which extracts columns of genes from supplementary tables. Genes are given as human symbols even where the study used another organism, and not in the table's order.

Genes (5): PLEKHM1 RLN2 F2 DIO2 C2
Column: TRC2-10-e12466-s002.docx-5-P2; TRC2-10-e12466-s002.docx-6-P2

Genes (5): C5 MAB21L3 ARHGEF15 F5 GPANK1
Column: TRC2-10-e12466-s002.docx-5-P5; TRC2-10-e12466-s002.docx-6-P5

Genes (6): TWF1 ACKR2 C6 HMX1 CLIC1 ATP5PF
Column: TRC2-10-e12466-s002.docx-5-P6; TRC2-10-e12466-s002.docx-6-P6

Paper: PMC11002765
